Gene lists read by software from the paper's tables and supplementary files (Rummagene). Names were converted to human gene symbols, whatever the organism studied; row order is not kept.

Genes (49): FLOT1, ARHGAP26, DSE, TIMP1, PFKFB3, NAMPT, LHFPL2, SPHK1, ACSL1, RGL1, BCAT1, ENC1, ITGA7, VWA5A, SNX24, B3GNT2, RNF141, CCDC88A, PLIN3, GLUL, PLSCR1, NR2C2, PLPP3, CEMIP, GLA, DDAH2, CD59, PHACTR1, CTSL, ADAM9, EMP1, GPR137B, CD63, PLXNC1, PAPSS2, ACTN1, MBOAT7, TPM4, DUSP3, ABCA1, PALS1, SLC11A2, UGCG, KLF10, CD47, G0S2, CTSB, WDFY3, CTSV
Column: NIHMS2113390-supplement-2.xlsx-Table_S1_Gene_lists-human; NIHMS2113390-supplement-2.xlsx-Table_S1_Gene_lists-human_4

Genes (28): HSD11B1, GFI1, CX3CR1, PRTN3, CEBPA, CLEC12A, PRSS57, CSF1R, CEACAM1, MS4A3, ITGA1, ASS1, CPA3, ANXA1, CLDN15, PGLYRP1, CSF2RB, SRGN, HEXA, CSF3R, CTSG, PECAM1, HDC, CEBPD, ITGAM, CEBPE, ELANE, ANXA3
Column: NIHMS2113390-supplement-2.xlsx-Table_S1_Gene_lists-human_1

Genes (11): CCR7, CCR9, FLT3, RAG1, RAG2, IKZF1, BACH2, IL7R, EBF1, HOXA9, DNTT
Column: NIHMS2113390-supplement-2.xlsx-Table_S1_Gene_lists-human_2

Genes (248): SWAP70, IRF8, HP, CITED2, MYCL, TRIM36, HMOX1, IFNA1, FABP7, CD200, ZC3H12A, SERPINB2, PLK2, MNDA, CXCL3, GPR18, BATF, RAB11FIP1, SOCS3, JUNB, CSF3, IFNA6, KLF7, RASGRP1, SLC30A4, RND3, MMP3, ZC3H12C, CCR1, ZFP36, CCL7, ETS2, IL6, CD55, TMEM200B, ZHX2, RALGDS, RRAS2, PDE5A, POU2F2, SLPI, PLEKHG1, ARRDC4, LAD1, PDGFB, B3GNT5, GSR, ADGRE1, CX3CL1, TIMP1, NFKB2, SLC25A25, ENO2, COL27A1, ICAM1, NOCT, VCAM1, NOS2, LIF, BCL2A1, FSCN1, IDI1, CCL4, VEGFC, CD300E, SOD2, GPR68, PHLDB1, TNFAIP3, AK4, MARCKSL1, P2RY2, FPR2, PROCR, SELE, IFNA4, SPACA6, IL4I1, TFEC, FLRT3, NFKBIZ, PIM2, IL4R, TMTC2, IL1A, GEM, IL1B, LDLR, NFKBID, CAV1, IFRD1, COL18A1, CXCL10, CD69, TLR4, PFKFB3, RFFL, GSTA3, INHBA, MYC, PDE4B, RND1, OTUD1, RELA, JAG1, CCRL2, DUSP16, CSF1, SDC4, FZD1, TMEFF1, DUSP2, FOXP4, SHISA3, CXCL1, NFKBIA, ATP2B4, THBS1, IRF4, SLCO3A1, CEMIP2, RAPGEF5, AHR, CXCL2, ITGAL, TAL2, IGF2BP2, NFKBIE, CD83, ADORA2B, PLPP1, MARCO, S100A8, RHOF, TAGAP, ACOD1, SIRPB1, SLC7A11, EHD1, LPAR1, ODC1, HIVEP3, CASP4, MALT1, CDK5R1, IRF3, ARG2, MT1G, TLR2, GPR85, PTGER4, SLA, CLEC5A, EDNRB, TMC3, SPIC, CDC42EP2, CD14, HCAR2, OLR1, MMP9, CCL3, GPR141, PTGES, OAF, FCGR2B, FAM43A, CCL22, CCND1, ARHGEF3, PTGIR, MAFF, TRAF1, PPFIA3, CCL1, TNIP3, CLEC4E, HTR2A, TNFSF9, MS4A4A, TLR7, SPATA13, SNN, SCN1B, CLCF1, MFAP3L, PLAT, IL12B, TNF, KDM6B, RIPK2, MMP14, CCR3, IL1RN, JDP2, MEFV, SIRPG, GNG4, CST7, SRXN1, ALAS1, ORAI2, PTAFR, SERPINE1, FPR1, CLEC6A, LOX, FLT1, CEBPD, NFKB1, TMA16, EGLN3, CCL17, PLAU, MMP13, BCOR, CACNB3, IRF7, CD38, HTRA1, SAMSN1, MXD1, PTGS2, IL10, ADORA2A, NR4A3, TARM1, CCL5, FLNB, GRK3, PRDM1, IFNA2, TREML4, SIGLEC7, TRIM21, SLC13A3, PPP1R15A, PLPP3, PELI1, NOTCH1, CD40, CP, SLC28A2, LCN2, ICOSLG, CMPK2, PIM3, IRF1
Column: NIHMS2113390-supplement-2.xlsx-Table_S1_Gene_lists-human_3

Genes (73): CDKN2A, HAT1, PDK1, H2AZ1, GRB10, CLSTN1, CTSF, MCM4, SGO1, EPHX1, SLC25A5, CYCS, CCNB1, GRINA, IGF2R, IDH3A, DDX3Y, CTDSP1, NOP53, CREBRF, KPNA2, FHL1, IVD, GSTK1, SMARCA2, PCLAF, ZBTB20, CRIM1, NDRG2, BBS2, MAP1LC3A, RPS14, ZFP30, SELENBP1, ZYX, PHF1, SELENOP, PTOV1, CCND3, ULK2, PINK1, DICER1, GABARAPL1, THRA, PFDN5, BCAS3, PCNA, CDIP1, ITM2A, MTCH2, ANLN, RRM2, CAPZA1, DNAJB9, CHKB, PRDM5, IL18, GABBR1, DDT, EZH1, CDC42, CCNA2, PGK1, FYN, BIRC5, CCNE2, HADHB, TEF, FOXO3, TOP2A, PIK3R1, DDX39A, RNF167
Column: NIHMS2113390-supplement-2.xlsx-Table_S1_Gene_lists-human_5

Paper: PMC12515102
